Paper: PMC8605784
Gene lists read by software from the paper's tables and supplementary files (Rummagene). Names were converted to human gene symbols, whatever the organism studied; row order is not kept.

Column: 12652_2021_Article_3602.nxml--Function
Caption: results with other well-known optimization methods published in the literature.The details of the tested **1**  Unimodal and multimodal benchmark functionsF1F2F3F4F5F6F7F8F9F10
Genes (8): F7, F3, F2, F10, F8, ATP5PF, F9, F5
